Paper: PMC9719941
Source: Rummagene, which extracts columns of genes from supplementary tables. Genes are given as human symbols even where the study used another organism, and not in the table's order.

Column: fphys-13-1026711.nxml--Unnamed_0
Caption: in that we found a significant change in 7 out of the 55 proteins (**table 3**)  Levels of inflammatory biomarkers before and after repeated preconditioningBaselineFlt3LFGF-21CCL20MCP-1CXCL5IFN-gammaTRANCE
Genes (5): CCL2, CCL20, CXCL5, IFNG, TNFSF11

Column: Table1.XLSX-NPX_Data-CONDITIONED
Caption: Click here for additional data file
Genes (77): ADA, ARTN, AXIN1, CCL11, CCL13, CCL19, CCL2, CCL20, CCL23, CCL25, CCL28, CCL3, CCL4, CCL7, CCL8, CD244, CD274, CD40, CD5, CD6, CD8A, CDCP1, CSF1, CST5, CX3CL1, CXCL1, CXCL10, CXCL11, CXCL5, CXCL6, CXCL8, CXCL9, DNER, FGF19, GDNF, HGF, IFNG, IL10, IL10RA, IL10RB, IL12B, IL13, IL17A, IL17C, IL18, IL2, IL20RA, IL2RB, IL33, IL4, IL5, IL6, IL7, KITLG, LIF, LIFR, LTA, MMP10, NGF, NRTN, NTF3, OSM, S100A12, SIRT2, SLAMF1, STAMBP, SULT1A1, TGFA, TNF, TNFRSF11B, TNFRSF9, TNFSF10, TNFSF11, TNFSF12, TNFSF14, TSLP, VEGFA
